Paper: PMC5484182
Gene lists read by software from the paper's tables and supplementary files (Rummagene). Names were converted to human gene symbols, whatever the organism studied; row order is not kept.

Column: medi-96-e6938-s001.xlsx-Sheet1-Symbol
Caption: Supplemental Digital Content
Genes (214): CCL21, CCNE2, FCN3, THRSP, NGFR, GHR, PAGE4, GREM2, ADH6, PLCXD3, PHYHIPL, CCN1, GPM6A, ZG16, TTC36, SOCS2, PRSS8, STEAP4, PCOLCE2, CLRN3, CYP4F2, JCHAIN, PROM1, HMMR, PLAC8, CYP3A7, CYP2C18, TMEM100, SPOCK1, SGO2, CFP, EPCAM, CNTN3, MNS1, CDK1, CCNB1, CLEC1B, GINS1, SRPX, CYP2B6, SLC22A7, KIF4A, KCNJ16, APOF, CETP, CAP2, LPA, IDO2, MRC1, KIF11, LIFR, ADAMTSL2, C9, NEK2, CYP2A6, FCN2, SRD5A2, HABP2, OAT, GBA3, SPINT2, MARCO, CCL2, HBB, HGFAC, CDKN3, CD5L, SHBG, SLCO1B3, TRIM16, MBL2, TPX2, CYP4A22, CH25H, RIPOR3, TOP2A, MAGEA3, IGF2, NPY1R, ZFPM2, CYP2A7, BUB1B, CCL19, UROC1, FBP1, PAGE2B, RRM2, E2F8, PRKAR2B, SFRP5, CA2, CENPW, NUF2, SHCBP1, LY6E, AZGP1, PEG10, PRC1, OTC, KCNN2, AKR1D1, ZGPAT, CCNA2, NAT2, AKR1B10, RAB25, KIF20A, COX7B2, RAD51AP1, ACSM3, CHST4, PBK, LIN28B, CKS2, NCAPG, RBM24, FREM2, CDC20, DPT, APOA5, UBE2C, PGLYRP2, HAO2, CNDP1, COLEC11, ADGRG7, ECM1, RDH16, CYP39A1, OIT3, CRHBP, ZNF331, CLEC4G, ROBO1, BCO2, TTK, TSPYL5, SACK1D, TENM1, SQLE, DNASE1L3, IGFBP3, AKR1C3, SMIM24, MAGEA1, IL1RAP, GPR158, KIF14, MFAP4, ASPM, SPP2, EZH2, UBE2T, MT1M, MAGEA6, ANGPTL6, COLEC10, MFSD2A, GLYAT, ZWINT, MAP2, CLTRN, SLC22A1, CEP55, SLC51A, MAGEA12, AFM, XDH, ANXA10, ALKAL2, CXCL12, FIRRM, APCDD1, CDHR2, FBLN5, NDC80, IRX3, MELK, CD1D, ADAMTS1, ANLN, KLF4, ASS1, RSPO3, SFRP4, CXCL14, DKK1, NUSAP1, PZP, SPINK1, OIP5, CYP2C8, DCN, CTH, CENPK, ADH1A, DLGAP5, RACGAP1, CYP1A2, ZIC2, FLVCR1, TMEM45A, INMT, ADH1C, SLC25A47, CLGN, KBTBD11, TSLP, GSTZ1, TBX15, CLEC4M, C7, TRIM22, OLFML3

Column: medi-96-e6938-s002.xlsx-edge_list-target_symbol; medi-96-e6938-s002.xlsx-node_list-node
Caption: Supplemental Digital Content
Genes (109): SFRP4, KIF20A, NUF2, PAGE2B, CHST4, MAP2, ZFPM2, RRM2, CYP4A22, KLF4, MELK, ASPM, IGFBP3, CCL19, TOP2A, OAT, SACK1D, CLEC4G, ANLN, RBM24, HMMR, KIF4A, CNDP1, MFAP4, SQLE, NCAPG, CFP, NDC80, GINS1, FREM2, CCN1, PBK, TMEM100, MNS1, AKR1C3, SHCBP1, SOCS2, IL1RAP, AKR1B10, BUB1B, CDKN3, EZH2, SPINK1, APOF, COLEC10, TBX15, CTH, XDH, ZWINT, CEP55, KIF11, CCNB1, JCHAIN, CXCL12, E2F8, CRHBP, FLVCR1, HGFAC, PRC1, PRKAR2B, FBLN5, DPT, CA2, CD1D, APCDD1, RSPO3, CCNA2, TSLP, GPM6A, OTC, TTK, DKK1, TMEM45A, KCNN2, CH25H, GREM2, UBE2C, TRIM22, AKR1D1, CENPK, KCNJ16, NGFR, KBTBD11, FCN2, CYP39A1, LIFR, SGO2, MT1M, FIRRM, PRSS8, STEAP4, OIP5, CCNE2, CCL2, OLFML3, RACGAP1, ADAMTS1, CD5L, NPY1R, PCOLCE2, SRPX, ADH6, RAD51AP1, LIN28B, CDC20, KIF14, RDH16, DNASE1L3, CKS2
